Source: Rummagene, which extracts columns of genes from supplementary tables. Genes are given as human symbols even where the study used another organism, and not in the table's order.

Genes (2239): A2M AAAS AARS1 AASDHPPT ABCA13 ABCC3 ABCC4 ABCE1 ABCF1 ABHD14B ABHD16B ABI1 ABL1 ACACB ACAT1 ACAT2 ACLY ACO1 ACO2 ACOT11 ACOT7 ACOT9 ACP1 ACSL3 ACTB ACTC1 ACTG1 ACTN1 ACTN4 ACTR2 ACTR3 ADAM30 ADAM32 ADAMTS2 ADAMTS20 ADAMTSL4 ADAR ADAT2 ADCY1 ADD1 ADGRE2 ADH7 ADI1 ADK ADPRS ADSS2 AFP AGA AGAP9 AGBL1 AHCY AHCYL2 AHDC1 AHNAK AHRR AIFM1 AIMP1 AIMP2 AIP AK2 AK3 AK4 AKAP9 AKIRIN2 AKR1A1 AKR1C1 AKR7A2 AKT1S1 ALCAM ALDH18A1 ALDH1A1 ALDOA ALDOC ALMS1 ALYREF AMBN AMD1 AMPD2 ANAPC1 ANAPC7 ANKDD1A ANKHD1 ANKRD52 ANKRD54 ANKS1A ANKS4B ANLN ANO8 ANP32A ANP32B ANP32E ANXA1 ANXA2 ANXA7 ANXA8 AP1B1 AP2A1 AP5Z1 APBB2 APBB3 APC2 APEX1 APIP APOA1 APOE APOO APOOL APRT APTX ARAP1 ARF1 ARFGAP1 ARFGAP2 ARFIP1 ARGLU1 ARHGAP12 ARHGAP6 ARHGEF1 ARHGEF12 ARHGEF2 ARHGEF33 ARID1A ARID1B ARID3A ARID3B ARL3 ARL8B ARMC6 ARMC8 ARMCX4 ARPC1B ARPC3 ARPC4 ARPC5 ARPC5L ARRDC4 ARSA ASB7 ASH1L ASNS ASRGL1 ATAD3B ATF2 ATF7 ATIC ATM ATN1 ATP1B3 ATP2A2 ATP5F1A ATP5F1B ATP5F1D ATP5MJ ATP5PB ATP5PD ATP5PO ATP6V0C ATP6V1B2 ATP6V1D ATP6V1E1 ATXN2L AVL9 BACC1 BAD BAG2 BAG3 BAG4 BAG6 BAIAP2 BAIAP2L1 BAX BBC3 BBS12 BCAR1 BCAR3 BCAS2 BCL10 BCL2L12 BCL7A BCL7C BCLAF1 BDP1 BFSP2 BHLHA15 BHLHE40 BKGD BLOC1S1 BLOC1S3 BLOC1S4 BLOC1S6 BLTP1 BLVRB BMP3 BNIP1 BOD1 BOD1L1 BOLA2 BOP1 BPNT1 BPTF BRF1 BROX BRWD3 BSDC1 BSG BSN BTAF1 BTBD8 BTF3 BTF3L4 BYSL BZW1 BZW2 C11orf68 C15orf40 C19orf84 C1QBP C1QTNF6 C1RL C1orf116 C1orf50 C2CD3 C3 C5orf24 C8orf33 C9orf40 C9orf78 CA5B CAB39 CABLES2 CABYR CACNA1S CACYBP CAD CADPS2 CALB1 CALCR CALR CALU CAND1 CANX CAP1 CAPN1 CAPN7 CAPNS1 CAPRIN1 CAPZB CARMIL3 CASC3 CAST CATSPER4 CAVIN1 CAVIN2 CBL CBX1 CBX3 CBX5 CC2D1A CCAR1 CCAR2 CCDC12 CCDC124 CCDC134 CCDC137 CCDC175 CCDC191 CCDC28A CCDC28B CCDC32 CCDC50 CCDC59 CCDC6 CCDC86 CCNA2 CCNB1 CCNK CCNL2 CCS CCT2 CCT3 CCT4 CCT5 CCT6A CCT7 CCT8 CD2AP CD2BP2 CD46 CD55 CDC37 CDC40 CDC42 CDC42EP1 CDC5L CDCA2 CDCA3 CDCA5 CDCA8 CDK1 CDK5 CDK5RAP1 CDK5RAP3 CDK6 CDKN1C CDKN2C CDV3 CEBPB CENPC CENPE CENPH CENPQ CENPV CEP104 CEP131 CEP20 CEP85L CERS1 CES4A CETN2 CFAP206 CFAP298 CFAP36 CFAP52 CFL1 CGGBP1 CHCHD3 CHCHD6 CHD3 CHD8 CHLSN CHMP1A CHMP1B CHMP2A CHMP4A CHMP4B CHMP4C CHMP5 CHMP7 CHST8 CHTOP CIAO2B CIAPIN1 CINP CIP2A CIZ1 CKB CLCN6 CLCN7 CLEC18A CLEC4A CLIC1 CLIC2 CLIC4 CLINT1 CLNS1A CLPP CLTA CLTB CLTC CMBL CMIP CMPK1 CNBP CNN1 CNN2 CNOT1 CNOT4 CNOT9 CNPY2 CNPY3 CNPY4 CNTNAP1 COA7 COBL COG1 COL11A2 COL1A1 COL1A2 COL20A1 COL2A1 COL6A6 COLGALT1 COMMD8 COMT COPA COPG1 COPRS COPS3 COPS4 COPS7A COPS7B COPS8 COPS9 COQ3 COQ4 COQ6 COQ7 COQ8A COQ9 CORO1A CORO2A COX4I1 CPNE3 CPO CPOX CPSF6 CPSF7 CPZ CREB3L2 CREBBP CREG1 CRELD2 CREM CRK CRKL CRYBG3 CS CSE1L CSMD2 CSMD3 CSRP3 CSTF2 CSTF2T CT45A10 CT47A1 CTF1 CTH CTPS1 CTSB CTSC CTSZ CTTN CWC15 CYB5R1 CYFIP1 CYP51A1 CYREN CYRIB CZIB DAAM2 DACT2 DARS1 DAZAP1 DBN1 DBNL DCDC1 DCTN2 DCTN3 DCTPP1 DCXR DDAH2 DDI1 DDIAS DDRGK1 DDX1 DDX17 DDX18 DDX19A DDX21 DDX39A DDX3X DDX46 DDX5 DDX50 DDX51 DDX56 DDX6 DECR1 DENND1B DEPDC1 DERPC DFFA DGCR6L DHODH DHX15 DHX16 DHX9 DIABLO DIAPH1 DIP2B DIS3 DISP3 DLAT DLD DLEC1 DLGAP4 DLK1 DLX1 DMTN DMWD DNAAF5 DNAH17 DNAH8 DNAH9 DNAJB1 DNAJB11 DNAJC1 DNAJC12 DNAJC16 DNAJC17 DNAJC2 DNAJC6 DNAJC8 DNAJC9 DNASE2 DNASE2B DNLZ DNM1L DNM2 DNMT1 DNPEP DNPH1 DNTTIP2 DOCK11 DOHH DOK1 DOT1L DPH1 DPYSL5 DR1 DRAP1 DRG1 DSN1 DST DTNBP1 DTYMK DUSP9 DUT DVL2 DVL3 DYNC1H1 EBNA1BP2 ECE2 ECHDC3 ECI1 ECM1 ECPAS ECT2L EDARADD EDC3 EDC4 EDEM3 EEA1 EEF1A1 EEF1B2 EEF1D EEF1E1 EEF1G EEF2 EFCAB6 EFHD2 EFTUD2 EHBP1 EHD1 EHMT2 EIF2B1 EIF3B EIF3E EIF3F EIF3H EIF3I EIF3J EIF4A1 EIF4A3 EIF4B EIF4G1 EIF4G2 EIF4H EIF5 EIF5A EIF5B EIF6 ELAVL1 ELK1 ELMO2 ELOA ELOVL1 EMC7 EMD EML3 EML4 ENO1 ENPP7 EP300 EPB41L2 EPHA4 EPHB3 EPN1 EPPK1 EPRS1 EPS8L1 EPS8L2 ERCC6L ERICH2 ERLIN2 ERP29 ERP44 ESD ESS2 ESYT1 ESYT2 ETF1 ETFA ETFB EVPL EWSR1 EXOC2 EXOC3L4 EXOSC6 EXPH5 EYA3 EZR F11R F2 F5 FAF1 FAHD2B FAM110A FAM168A FAM168B FAM222B FAM3C FAM53C FAM89A FARSA FARSB FASN FBL FBLN5 FBRS FBXL12 FBXL15 FBXO31 FDFT1 FDXR FECH FEN1 FERMT3 FGF17 FGFR1OP2 FGG FH FHL2 FHL3 FIP1L1 FIS1 FKBP3 FKBP4 FKBP5 FLG2 FLNA FLNC FLOT2 FLT1 FLVCR1 FMO1 FNBP1L FOXE1 FOXK1 FOXL2 FOXN2 FOXN4 FRRS1 FSAF1 FSBP FSCN1 FSIP2 FTH1 FUBP1 FUBP3 FURIN FUS FYTTD1 G3BP1 G6PD GADD45GIP1 GAGE5 GAL GALE GALK1 GANAB GAPDH GAR1 GARNL3 GARS1 GART GASK1A GATA1 GATA2 GATAD2A GATAD2B GC GCLM GCN1 GCNT1 GCSH GDF15 GDF2 GDI2 GEMIN2 GEMIN8 GET3 GFM1 GFPT1 GGA2 GGPS1 GID8 GINS2 GINS3 GINS4 GJC2 GLB1 GLIPR2 GLO1 GLOD4 GLRA1 GLRX2 GLRX3 GLRX5 GLTP GLUD1 GLYAT GLYCTK GM2A GMNN GMPS GNL1 GOLGA3 GOLGA4 GOLGA5 GOLPH3 GORASP2 GOSR2 GOT1 GOT2 GP1BB GPD2 GPI GPKOW GPR143 GPR162 GPR183 GPR88 GPS1 GPS2 GPX3 GRAP2 GRB2 GRHPR GRM7 GRN GRPEL1 GRPEL2 GRSF1 GRWD1 GSPT1 GSR GSTK1 GSTO1 GTF2A1 GTF2E2 GTF2F1 GTF2F2 GTF2I GTF2IRD2B GTPBP10 GTSF1 GUCY1B1 GUCY2D H1-10 H1-2 H1-3 H1-4 H1-5 H1-6 H1-8 HADHA HADHB HAUS1 HAUS2 HCCS HCFC1 HCLS1 HDAC11 HDAC4 HDAC9 HDDC2 HDGF HDGFL3 HEBP2 HECTD3 HELZ2 HEMGN HES1 HEXA HEXB HGH1 HIBADH HINT2 HK2 HMBS HMCN1 HMG20A HMG20B HMGB1 HMGB2 HMGB3 HMGCS1 HMX3 HNF4A HNRNPA0 HNRNPA1 HNRNPA2B1 HNRNPA3 HNRNPAB HNRNPC HNRNPD HNRNPDL HNRNPF HNRNPH1 HNRNPH3 HNRNPK HNRNPL HNRNPM HNRNPR HNRNPU HOMER1 HOXB4 HOXB9 HOXD1 HOXD4 HP1BP3 HPCAL1 HPRT1 HPS6 HPX HSD17B10 HSD17B6 HSDL2 HSP90AA1 HSP90AB1 HSP90B1 HSPA1A HSPA1L HSPA4 HSPA4L HSPA5 HSPA8 HSPA9 HSPB1 HSPD1 HSPH1 HTRA2 HUWE1 HYOU1 HYPK IARS1 ICAM1 ICAM2 IDH2 IDS IFI30 IFI35 IFIT3 IFT70B IFT74 IGBP1 IGF2BP1 IGF2BP3 IGF2R IGSF10 IKBIP IKBKG ILF2 ILF3 ILK ILRUN IMMT IMPDH1 IMPDH2 INA INCENP ING4 INO80C INTS2 INTS3 INTS5 IPO4 IPO5 IPO8 IQGAP1 IQSEC2 IRAG2 IRF2BP2 IRGQ IST1 ISY1 ISYNA1 ITFG2 ITGA1 ITGB1 ITGB3BP ITIH2 ITPA ITPK1 ITPR3 IZUMO3 JPH4 JPT1 JPT2 JUN JUNB JUND JUP KAT8 KATNA1 KAZN KCMF1 KCTD7 KDM1A KDM5D KHDC4 KHDRBS1 KHSRP KIAA0825 KIAA1143 KIAA1191 KIDINS220 KIF12 KIF14 KIF18A KIF20B KIF22 KIF4A KIF5B KIFBP KLB KLF16 KLLN KMT2A KMT2B KNDC1 KNL1 KNOP1 KNSTRN KPNA2 KPNA4 KPNA5 KPNA6 KPNB1 KRR1 KRT1 KRT10 KRT12 KRT13 KRT14 KRT16 KRT17 KRT18 KRT19 KRT2 KRT4 KRT5 KRT6A KRT8 KRT80 KSR1 KTI12 LAMA1 LAMP1 LAMP2 LAMTOR1 LAMTOR5 LAP3 LAPTM5 LARS1 LASP1 LCMT1 LCP1 LCTL LDHA LDHB LENG1 LETM1 LIG1 LIMA1 LIMD1 LIN28B LIN7A LIN7C LIPE LMF2 LMNA LMNB1 LMNB2 LONP1 LONRF2 LPIN2 LRBA LRCH3 LRCH4 LRIF1 LRPAP1 LRRC47 LRRC59 LRRFIP1 LRRFIP2 LRRIQ1 LRRIQ4 LSR LTN1 LUC7L2 LY75 LYAR LYL1 LYPLA1 LYPLA2 LYRM1 LYSMD1 LYSMD2 LZIC LZTFL1 LZTS2 M6PR MACF1 MACO1 MACROD1 MACROH2A1 MAFF MAGEB1 MAGEB2 MAGEB4 MAGEC1 MAGEC3 MAGEE1 MAGI3 MAGIX MAN1A1 MAN2B1 MANF MAP1B MAP2 MAP2K1 MAP2K2 MAP3K15 MAP4 MAP7D1 MAPK1 MAPK1IP1L MAPK3 MAPRE1 MAPRE3 MARCKS MARCKSL1 MARK1 MARS1 MAST3 MAT2B MATR3 MAVS MAX MAZ MBD2 MBD3 MBNL1 MBNL2 MCEE MCL1 MCM3 MCM3AP MCM4 MCM5 MCM6 MCM7 MCRIP2 MCTS1 MDC1 MDH2 MDN1 MEA1 MEAF6 MECP2 MED15 MED19 MED25 MED28 MED29 MED30 MED4 MED8 MEIS2 METTL17 MFAP1 MIB2 MICAL3 MID1IP1 MIDEAS MIMS2 MINPP1 MIS12 MIS18A MKI67 MKLN1 MKRN2 MLLT11 MMAB MMP15 MNAT1 MNT MOB1B MOGAT1 MORC4 MORF4L2 MPLKIP MPP1 MRGBP MRGPRG MROH1 MRPL10 MRPL11 MRPL12 MRPL15 MRPL17 MRPL18 MRPL2 MRPL3 MRPL32 MRPL4 MRPL40 MRPL43 MRPL49 MRPL50 MRPL58 MRPS10 MRPS11 MRPS15 MRPS16 MRPS18A MRPS18B MRPS23 MRPS25 MRPS26 MRPS27 MRPS28 MRPS7 MRPS9 MRRF MS4A14 MSH6 MSN MSRB2 MT-ATP8 MT-CO2 MT4 MTA2 MTDH MTFR1 MTFR1L MTG2 MTHFD1 MTHFD1L MTHFD2 MTIF3 MTMR14 MTNAP1 MTO1 MTR MTUS2 MTX1 MTX2 MUC19 MVD MXRA7 MYADM MYCBP2 MYD88 MYH1 MYH10 MYH8 MYH9 MYL12A MYL4 MYL6 MYL6B MYO16 MYO18B MYO1C MYO1F MYO5C MYT1 MZT2A MZT2B NAA15 NAA50 NACAD NAF1 NAIF1 NANS NAP1L1 NAP1L4 NAPA NAPG NARS1 NASP NAT1 NAT10 NCALD NCAN NCAPD2 NCAPH NCOA4 NCOA5 NDE1 NDUFA6 NDUFA7 NDUFA8 NDUFAF2 NDUFAF4 NDUFB10 NDUFB8 NDUFS7 NDUFS8 NDUFV2 NDUFV3 NEBL NECAP2 NELFB NENF NES NF2 NFATC3 NFE2 NFU1 NFYA NGDN NGLY1 NGRN NHERF1 NHERF2 NHLRC3 NHP2 NHSL3 NIBAN2 NIPBL NME2 NMT1 NMU NOC4L NOCT NOL10 NOL6 NOL7 NOL8 NOLC1 NONO NOP16 NOP2 NOP56 NOP58 NOTCH1 NPEPPS NPHP3 NPM1 NPM3 NPR2 NPTN NR1H4 NR2F2 NRBF2 NRBP1 NRK NSFL1C NSMCE3 NSUN2 NSUN6 NT5DC1 NTPCR NTRK3 NUBP1 NUBP2 NUCB1 NUCB2 NUCLEOLIN NUDC NUDCD2 NUDT21 NUDT5 NUDT9 NUMA1 NUMB NUMBL NUP107 NUP133 NUP153 NUP155 NUP205 NUP214 NUP35 NUP43 NUP50 NUP54 NUP58 NUP62 NUP93 NUP98 NUSAP1 NVL NXF1 NXPE3 OBSCN OCIAD1 OGDH OLA1 OPA3 OR2T4 OR6B1 ORC6 OSBP2 OSTF1 OSTM1 OTUD5 OVCH1 OXER1 P4HA1 P4HB PA2G4 PABPC1 PABPC4 PABPN1 PADI2 PAFAH1B2 PAFAH1B3 PAGR1 PAICS PAK1 PAK2 PALM PARK7 PARP1 PATZ1 PAX1 PAX6 PAXX PBDC1 PBK PBX2 PCBP1 PCBP2 PCDH18 PCDH8 PCDHB12 PCMT1 PCNA PCNP PCOLCE PCYT2 PDAP1 PDCD10 PDCD2L PDCD6 PDCD6IP PDE4D PDE4DIP PDE9A PDHB PDIA3 PDIA4 PDIA6 PDLIM1 PDLIM4 PDLIM5 PDLIM7 PDS5B PEBP1 PELP1 PENK PER3 PES1 PEX11B PEX14 PEX19 PFDN2 PFDN5 PFKFB1 PGAM1 PGAM5 PGD PGK1 PGLS PGM1 PGM2 PGP PGRMC1 PGRMC2 PHB1 PHGDH PHLDB1 PICALM PIGO PIH1D1 PIK3C2G PIKFYVE PIN1 PIP4K2A PIP5K1C PIR PITPNM3 PITX1 PKD2L1 PKLR PKM PKN1 PKP3 PLA2G12A PLBD2 PLCB3 PLEC PLEK PLEKHF1 PLEKHG1 PLG PLIN3 PLK1 PLP2 PMAIP1 PMF1 PML PMPCB PMVK PNKP PNLIP PNN PNO1 PNPO PODN POLDIP3 POLE POLG POLGARF POLR1G POLR2L POLR2M PON2 POR POSTN POTEE PPA1 PPAT PPDPF PPIA PPIAL4H PPIB PPID PPIE PPIF PPIG PPIL1 PPIP5K1 PPL PPM1B PPM1D PPM1F PPM1G PPP1CA PPP1CB PPP1R10 PPP1R13L PPP1R14C PPP1R18 PPP1R2 PPP1R35 PPP1R7 PPP1R8 PPP1R9A PPP2CA PPP2R1A PPP2R1B PPP2R3A PPP2R5C PPP2R5D PPP3R1 PPP4R4 PPP5C PPP6R1 PPP6R2 PPP6R3 PPT1 PPT2 PQBP1 PRC1 PRCC PRDM9 PRDX2 PRDX3 PRDX4 PRDX5 PRDX6 PREX2 PRKACA PRKAR2B PRKCB PRKCSH PRKDC PRKG1 PRKRIP1 PRLR PRMT1 PRMT3 PRMT5 PROSER3 PRPF19 PRPF3 PRPF38A PRPF40A PRPF8 PRR14L PRR3 PRR36 PRRC1 PRRC2A PRRC2C PRSS1 PSAP PSAT1 PSIP1 PSMA1 PSMA4 PSMA5 PSMA6 PSMA7 PSMB1 PSMB2 PSMB3 PSMB4 PSMB5 PSMB6 PSMB7 PSMC1 PSMC2 PSMC3 PSMC4 PSMC5 PSMC6 PSMD1 PSMD12 PSMD13 PSMD2 PSMD3 PSMD4 PSMD5 PSMD8 PSMD9 PSME1 PSME2 PSME3 PSME3IP1 PSME4 PSMF1 PSPH PTBP1 PTBP3 PTCHD4 PTGES2 PTP4A2 PTPN1 PTPN11 PTPN12 PTPN23 PTPRC PTPRD PTRH1 PTRH2 PTTG1 PUDP PUF60 PUM3 PUS7 PWWP3B PXN PYCARD PYCR1 PYCR2 PYM1 QARS1 QKI QNG1 QTRT1 RAB11A RAB35 RAB40C RAB9A RABEP2 RACK1 RAD23A RAD23B RAD50 RAE1 RAN RANBP1 RANBP2 RANBP3 RANBP9 RANGAP1 RANGRF RAP1GAP RAP2B RAPGEF6 RARB RARS1 RASD2 RASL10A RAVER1 RBBP4 RBBP7 RBM14 RBM15 RBM17 RBM28 RBM3 RBM38 RBM39 RBM4 RBM42 RBM8A RBMX RBMXL1 RBPMS2 RCE1 RCN2 RCOR1 RCSD1 RDH13 RDX REEP6 REPS1 RET REXO4 RFXAP RGS10 RGS14 RHAG RHOG RIF1 RILP RIMOC1 RIN3 RING1 RINL RIOK2 RIPK1 RIPOR2 RMDN2 RMND5B RNASEH2A RNASEH2B RNASEH2C RNASET2 RNF114 RNF152 RNF181 RNF214 RNH1 RNPEP RO60 ROMO1 RPA2 RPAP2 RPAP3 RPE RPL10 RPL10A RPL11 RPL12 RPL13 RPL15 RPL17 RPL18 RPL21 RPL23A RPL24 RPL3 RPL35 RPL4 RPL5 RPL6 RPL7 RPL7A RPL7L1 RPL8 RPL9 RPLP0 RPN1 RPP25 RPP25L RPP38 RPRD1B RPS10 RPS11 RPS13 RPS14 RPS19 RPS2 RPS27A RPS3 RPS3A RPS4X RPS5 RPS6 RPS6KA3 RPS6KB1 RPS7 RPS8 RPS9 RPSA RPUSD2 RREB1 RRP12 RRP15 RRP36 RRP8 RRS1 RSL1D1 RSRC1 RSU1 RTCB RTL5 RTN4 RTRAF RUFY1 RUNX1 RUVBL1 RUVBL2 RWDD1 RWDD4 RXFP1 S100A10 SACK1C SAE1 SAMHD1 SAMSN1 SAP130 SAP18 SAP30BP SARNP SARS1 SCAF1 SCAF4 SCAF8 SCAMP3 SCAND1 SCARB1 SCCPDH SCG3 SCYL2 SDE2 SDF2L1 SDF4 SDHAF2 SDHB SEC13 SEC16A SEC22B SEC23B SEC24A SEC24B SEC24C SEC24D SEC31A SELENBP1 SELENOF SELENOH SELENOM SENP7 SEPTIN11 SEPTIN9 SERBP1 SERPINA4 SERPINA7 SERPINB5 SERPINB6 SERPINB8 SERPINH1 SET SF1 SF3A1 SF3A2 SF3A3 SF3B2 SF3B3 SF3B4 SFPQ SFXN1 SGO1 SGTA SGTB SH3BP4 SH3BP5L SH3GL1 SH3GLB1 SHANK3 SHC1 SHKBP1 SHMT2 SHQ1 SHROOM3 SIKE1 SIL1 SIM1 SIN3A SIRAL2 SIRT5 SKA1 SKP1 SLAIN2 SLC10A3 SLC12A2 SLC12A6 SLC1A4 SLC1A5 SLC25A13 SLC25A24 SLC25A25 SLC25A3 SLC25A4 SLC25A5 SLC25A6 SLC26A6 SLC29A1 SLC30A6 SLC3A2 SLC4A7 SLC5A3 SLC6A9 SLC71A2 SLC7A5 SLC9C1 SLCO4A1 SLK SLX9 SMAP2 SMARCA2 SMARCA4 SMARCA5 SMARCC1 SMARCC2 SMARCE1 SMCHD1 SMCO2 SMG1 SMU1 SNAP23 SNAP29 SND1 SNRNP200 SNRPA SNRPA1 SNRPB SNRPB2 SNRPC SNRPN SNW1 SNX1 SNX12 SNX18 SNX3 SNX5 SOAT2 SOD1 SOD2 SON SORBS1 SOWAHC SP100 SP2 SP6 SP9 SPAG5 SPAG7 SPAG9 SPART SPATA16 SPATA24 SPATC1L SPC24 SPC25 SPDL1 SPG11 SPIN3 SPMIP1 SPN SPTAN1 SQSTM1 SRA1 SRBD1 SRCIN1 SRI SRP54 SRP68 SRRM2 SRRT SRSF1 SRSF10 SRSF11 SRSF12 SRSF9 SS18L1 SSB SSBP2 SSBP3 SSBP4 SSRP1 SSU72 SSX2 ST13 STAMBPL1 STARD9 STAT3 STAT5B STAT6 STAU1 STAU2 STIM1 STIP1 STK24 STK26 STK38 STMN2 STOML2 STON1 STRA8 STRAP STRN STRN4 STUB1 STX16 STX6 STX7 STYK1 SUPT16H SUPT6H SUPT7L SURF6 SVEP1 SYAP1 SYNCRIP SYNE1 SYNGR2 SYPL1 TAB3 TACC1 TACC3 TAF10 TAF12 TAF15 TAF5 TAF9 TAF9B TAGLN2 TAL1 TALDO1 TANK TAOK2 TAPT1 TARBP1 TARDBP TAS2R42 TAS2R5 TBC1D10B TBC1D14 TBC1D15 TBC1D30 TBC1D4 TBCC TBCE TBL3 TCEA1 TCEANC2 TCERG1 TCOF1 TCP1 TDRD15 TEDC2 TENM4 TERF2IP TERT TESMIN TFAM TFG TGIF2 TGM2 THOC1 THOC3 THOC7 THOP1 THRAP3 THSD7A THUMPD1 THUMPD3 THYN1 TIMM50 TIMM8B TKFC TKT TLE3 TLE5 TLL1 TLN1 TLX1 TMEM201 TMEM214 TMEM236 TMEM33 TMEM94 TMEM95 TMOD1 TMOD3 TMPO TMPRSS7 TMTC2 TMX1 TNFAIP8 TNFRSF10B TNIP1 TNPO1 TNS2 TOM1L1 TOMM34 TOMM70 TOP2A TOPAZ1 TOR1B TOX2 TPD52L1 TPD52L2 TPH2 TPI1 TPM1 TPM3 TPM4 TPP1 TPR TPRN TPT1 TPX2 TRAFD1 TRAK2 TRAPPC5 TREX2 TRIM11 TRIM24 TRIM25 TRIM28 TRIM56 TRIP13 TRIP6 TRIR TRMT10C TRMT1L TRNT1 TRPC3 TRPV1 TRUB1 TSC22D2 TSC22D3 TSC22D4 TSLIG2 TSLIG3B TSN TSNAX TTC1 TTC13 TTC14 TTC3 TTC5 TTC9C TTLL12 TTLL6 TTN TUBA1C TUBA4A TUBB TUBB2A TUBB4B TUBB6 TUBG1 TUFM TUT1 TUT4 TXK TXLNA TXLNG TXN2 TXNDC12 TXNDC5 TXNL1 U2AF1 U2AF2 U2SURP UAP1 UBA1 UBA2 UBA6 UBAC1 UBALD2 UBAP1 UBAP2 UBAP2L UBE2I UBE2L3 UBE2M UBE2N UBL4A UBL7 UBQLN1 UBQLN2 UBQLN4 UBR4 UBR5 UBXN1 UCHL3 UCHL5 UFC1 UGDH UGP2 UNC13D UNC45A UNC80 UNKL UPF1 UROD USO1 USP10 USP14 USP44 USP5 USP7 UTP11 VAPA VAPB VARS1 VASP VAT1 VBP1 VCL VCP VDAC2 VEZF1 VIM VMA22 VMAC VN1R2 VPS11 VPS18 VPS28 VPS35 VPS37B VPS4A VPS4B VPS51 VSIR VTA1 VTI1A VTN WAC WARS1 WASF2 WBP11 WDFY4 WDR1 WDR43 WDR64 WDR77 WIPF2 WIZ WNK3 WNT16 WNT2B WTAP WWC3 XIRP2 XPO1 XPO5 XRCC5 XRCC6 XYLT1 YARS1 YBX1 YBX3 YES1 YIF1B YOD1 YRDC YTHDF2 YTHDF3 YWHAB YWHAE YWHAG YWHAH YWHAQ YWHAZ ZBED4 ZBTB40 ZC3H12D ZC3H4 ZC3HAV1 ZCCHC12 ZCCHC8 ZDHHC22 ZDHHC5 ZFAND2B ZFAND6 ZFP36L2 ZFP91 ZFYVE19 ZHX3 ZMIZ1 ZNF106 ZNF174 ZNF207 ZNF346 ZNF384 ZNF385A ZNF503 ZNF530 ZNF571 ZNF594 ZNF595 ZNF598 ZNF606 ZNF667 ZNF722 ZNF74 ZNRD2 ZNRF2 ZPR1 ZRANB2 ZWINT ZXDC ZYX
Column: 44330_2025_37_MOESM3_ESM.csv--Unnamed_3

Genes (1822): AARS1 ABCB8 ABCC10 ABI3BP ACAA2 ACACA ACAN ACAT1 ACMSD ACO2 ACOT1 ACP2 ACSL6 ACTB ACTBL2 ACTC1 ACTG1 ADAMTS2 ADAR ADAT3 ADCY1 ADD1 ADD2 ADGRV1 ADH4 ADNP ADO ADPRS ADRA1B ADRM1 ADSL AFAP1 AFP AGA AGAP3 AGFG1 AGMAT AGO3 AHCY AIMP2 AIP AK1 AK2 AK3 AKAP13 AKAP8 AKR1B1 AKR7A2 AKT1 AKT1S1 ALDH16A1 ALDH18A1 ALDH5A1 ALDOA ALDOC ALKBH5 ALYREF AMBP AMOT AMOTL1 AMPD2 ANAPC7 ANGPTL6 ANK3 ANKLE2 ANKRD13B ANKRD17 ANKRD24 ANKRD30A ANKRD35 ANKRD50 ANKS1B ANO2 ANO4 ANO5 ANP32A ANP32B ANXA2 AP3S1 AP5S1 APBA1 APBB2 APC2 APCS APEH APEX2 API5 APOOL APP APRT APTX ARFIP1 ARHGAP26 ARHGEF17 ARHGEF2 ARHGEF26 ARID1A ARID1B ARMCX2 ARPC1A ARPIN ARSA ASB18 ASPM ASRGL1 ASXL3 ATF1 ATF7IP2 ATG2B ATP10A ATP1A1 ATP2A3 ATP2B4 ATP5F1A ATP5F1D ATP5PO ATP6V1B1 ATP6V1B2 ATR ATXN3L AZGP1 BACC1 BAG2 BAG3 BAHCC1 BAIAP2L1 BASP1 BAZ1A BAZ2A BBC3 BCL6 BCOR BCORL1 BDKRB2 BEND3 BHLHE40 BICD1 BLM BLTP3A BLVRA BLVRB BOD1 BOD1L1 BOLA2 BPNT1 BPNT2 BPTF BRI3BP BRWD3 BTF3 BTF3L4 C10orf71 C11orf68 C15orf40 C1GALT1C1 C1orf174 C1orf198 C1orf94 C2orf69 C3 C3orf70 C5orf24 C8orf33 CA7 CABIN1 CABP2 CACNA1B CACNA1G CACNA1S CACYBP CAD CAMTA2 CAP1 CAPN1 CAPN13 CAPZA1 CARS2 CASP10 CASP14 CASS4 CAST CBR1 CBR3 CBX3 CC2D1A CCAR1 CCAR2 CCDC117 CCDC12 CCDC120 CCDC124 CCDC137 CCDC160 CCDC171 CCDC185 CCDC22 CCDC39 CCDC50 CCDC57 CCDC59 CCDC6 CCDC83 CCDC86 CCDC88A CCDC97 CCM2 CCN1 CCNB1 CCNB3 CCNI CCR9 CCT2 CCT3 CCT4 CCT5 CCT6A CCT7 CCT8 CD99 CDADC1 CDC14A CDC25C CDC37 CDC42BPA CDC42EP1 CDC5L CDC73 CDCA3 CDCA5 CDCA8 CDHR5 CDK12 CDK4 CDK6 CDK9 CDKN1B CDKN2A CDKN2C CDSN CDT1 CDV3 CDX2 CEBPB CEBPE CEMIP2 CENPC CENPE CENPV CEP131 CEP290 CFAP61 CFL1 CFL2 CGN CHAF1A CHCHD3 CHCHD6 CHD1L CHD3 CHD9 CHERP CHLSN CHMP1A CHMP1B CHMP2B CHSY1 CHTOP CIAO2B CIC CIRBP CIT CITED4 CKAP2 CKB CKMT1A CLCN7 CLCNKA CLDN5 CLIC1 CLIP2 CLPB CLTA CLTB CLTCL1 CMTM1 CNBP CNGB1 CNKSR3 CNN2 CNNM1 CNNM2 CNOT2 CNOT6L CNPY2 CNPY3 CNTLN COA7 COBLL1 COG6 COL12A1 COL1A1 COL1A2 COL20A1 COL27A1 COL4A1 COL4A2 COL4A3 COL4A6 COL6A3 COL9A3 COMMD9 COPA COPS7A COPS8 COQ8A CORO1C COX4I1 CPOX CPS1 CPSF4 CPSF6 CPSF7 CPVL CR1L CR2 CREB1 CREBRF CRK CRKL CRMP1 CROCC CRTAC1 CRTC1 CRYZ CS CSDE1 CSNK1D CSNK2A2 CSRP2 CSTF2 CTH CTNNA1 CTSB CUL9 CUX1 CUX2 CWC15 CYB5R4 CYFIP1 CYP2U1 CYREN CYRIB DAG1 DAZAP1 DCAF4L2 DCPS DCTN1 DCTPP1 DDAH1 DDAH2 DDHD2 DDI1 DDR1 DDX17 DDX21 DDX27 DDX3X DDX5 DDX54 DDX55 DECR1 DEF6 DEK DERPC DFFA DHDH DHX15 DHX30 DHX36 DHX38 DHX9 DIP2A DIPK2B DIS3 DKC1 DLD DLGAP5 DLX1 DMBT1 DMKN DMTN DNAH5 DNAH9 DNAJA1 DNAJA2 DNAJB1 DNAJC8 DNASE2 DNMT3B DNTTIP2 DOCK11 DOCK7 DOT1L DPCD DPH1 DPH2 DPP3 DPYSL2 DR1 DRC4 DRG1 DRP2 DSC1 DSC2 DSC3 DSCAML1 DSEL DSG1 DSG2 DSN1 DSP DST DTYMK DUSP3 DUT DVL1 E2F2 EARS2 EBNA1BP2 ECT2 EDC4 EEA1 EEF1A1 EEF1A2 EEF1D EEF1G EEF2 EEFSEC EEIG2 EFHD1 EFHD2 EHBP1L1 EHD4 EHMT2 EIF2A EIF2AK2 EIF2S2 EIF2S3 EIF3CL EIF3H EIF4B EIF4G1 EIF4G3 EIF4H EIF5A ELAVL1 ELP3 EMD EML4 ENAH ENC1 ENKD1 ENO1 EP300 EPB41 EPC1 EPHX4 EPM2A EPRS1 EPS8 ERC1 ERC2 ERI2 ERP29 ERP44 ESD ESRP1 ESYT1 ETFA ETFB ETFDH EVPL EWSR1 EXOC1 EXOC3L4 EXOSC4 EXOSC6 EYA3 EYA4 EZR F8 F8A1 FAHD1 FAM168A FAM168B FAM3C FAM50A FAM90A11 FAM9A FASN FBH1 FBL FBLL1 FBN2 FBRS FBXO21 FBXO38 FCSK FDX1 FEM1A FEN1 FERMT3 FGD2 FHL1 FIP1L1 FIS1 FKBP3 FKBP4 FKBP7 FKBPL FLG FLG2 FLNA FLNB FLNC FLOT2 FMC1 FMO1 FNBP1L FNBP4 FNDC1 FOXD4 FOXK1 FOXK2 FOXN2 FOXO3B FOXP2 FREM2 FRG2 FRS3 FSAF1 FSD1 FSIP2 FTHL17 FUBP1 FUBP3 FUCA1 FUCA2 FUNDC2 FUS FYTTD1 FZD10 G3BP1 GAA GABRA5 GADD45GIP1 GALNS GALNT5 GANAB GAPDH GAR1 GAREM2 GART GATA3 GATA6 GATAD1 GATAD2A GATAD2B GBA1 GDF5 GEMIN2 GET4 GFER GFM1 GGH GIPC1 GIPC2 GJB1 GK5 GLA GLB1 GLE1 GLO1 GLRX2 GLRX5 GLTP GLUL GM2A GMDS GMPR2 GNA13 GNS GOLGA2 GOLGA3 GOLGA5 GORASP2 GOT1 GPATCH4 GPI GPKOW GPR137 GPR179 GPR180 GPS1 GPT2 GRAMD1A GRB2 GREP1 GRHPR GRIN2C GRIP1 GRN GRPEL1 GSDMA GSK3B GSPT1 GSR GSS GTF2A1 GTF2F2 GTF3C5 GTPBP4 H1-0 H1-1 H1-10 H1-2 H1-3 H1-4 H1-5 HADHB HCFC1 HDAC1 HDAC9 HDGF HDGFL3 HDHD3 HEATR3 HEATR5B HEATR6 HERC1 HES1 HEXA HEXB HJV HK1 HMBS HMCES HMGB1 HMGB2 HMGB3 HMGCS2 HMGXB3 HNRNPA0 HNRNPA1 HNRNPA2B1 HNRNPA3 HNRNPAB HNRNPC HNRNPD HNRNPDL HNRNPH1 HNRNPH3 HNRNPK HNRNPL HNRNPM HNRNPR HNRNPU HNRNPUL2 HOMER1 HOOK1 HOOK2 HOOK3 HOXA11 HOXA13 HOXA5 HOXB4 HOXB9 HP1BP3 HPSE HRNR HS3ST2 HS3ST6 HSD17B4 HSDL2 HSP90AA1 HSP90AB1 HSP90B1 HSPA1A HSPA4 HSPA4L HSPA5 HSPA8 HSPA9 HSPD1 HSPH1 HUNK HUWE1 HYDIN HYOU1 HYPK IARS2 ID4 IDH1 IDH3G IDS IGF2BP1 IGF2BP2 IGF2BP3 IGF2R IGFBP2 IGSF21 IL26 ILF3 IMMT IMPDH1 IMPDH2 INA INCENP INPP4A INPP5F INTS1 INTS13 INTS5 INTU IPO5 IQGAP2 IQSEC3 IRF2BP2 IRF2BPL IRS4 ISCU ISOC1 ITPK1 JMJD1C JMY JPT1 JPT2 JSRP1 JUN JUND JUP KALRN KANSL1 KAT5 KAT6A KCNH2 KCTD12 KDELR2 KDM1A KDM5B KHDC4 KHDRBS1 KHSRP KIAA1143 KIAA1191 KIAA1586 KIAA1671 KIAA2012 KIAA2013 KIF11 KIF14 KIF15 KIF17 KIF18B KIF19 KIF21B KIF22 KIF4A KIF7 KIFAP3 KIFC1 KLC2 KLF16 KLK10 KLRG2 KMT2A KMT2B KMT2C KNDC1 KPLCE KPNA1 KPNA2 KPNA3 KPNA4 KPNB1 KPRP KRI1 KRR1 KRT1 KRT10 KRT12 KRT13 KRT14 KRT15 KRT16 KRT17 KRT18 KRT2 KRT27 KRT28 KRT3 KRT33A KRT39 KRT4 KRT5 KRT6A KRT6B KRT71 KRT72 KRT74 KRT76 KRT77 KRT78 KRT79 KRT8 KRT80 KRT9 KRTAP24-1 KSR1 KSR2 KYAT1 LAMA2 LAMA3 LAMB4 LAMP1 LAMTOR5 LARP1 LARP4B LARS1 LASP1 LBR LDHA LDHB LDLR LEMD3 LENG1 LEO1 LGMN LGSN LHX1 LIFR LIMA1 LIN28B LIN7A LIN7C LIN9 LIPA LIX1L LKAAEAR1 LMAN1 LMNA LMNB1 LMNB2 LMTK1 LRBA LRIF1 LRP11 LRPAP1 LRPPRC LRRC25 LRRC40 LRRC47 LRRC59 LRRC74A LRRIQ1 LRRK2 LRRN1 LTBP1 LTF LTV1 LUC7L2 LYN LYPLA2 LYSMD1 LYVE1 LZIC MACROD1 MACROH2A2 MAGEE1 MAML3 MAN1B1 MAN2A2 MAN2B1 MAN2B2 MANBA MANF MAP1B MAP2K1 MAP3K1 MAP4 MAPK14 MAPK1IP1L MAPT MARCKS MARCKSL1 MARS1 MAST2 MAST3 MAT2A MATR3 MAVS MAZ MBD3 MBLAC2 MBNL1 MBNL3 MCEE MCIDAS MCL1 MCRIP2 MDH1 MDH2 MDM2 MEA1 MED15 MED19 MED28 MED29 MED8 MEPCE MESD METTL16 METTL25B METTL3 MICU1 MIDEAS MIOS MISP3 MLEC MLH3 MLYCD MMP15 MMUT MOB3B MOGAT1 MORC4 MORF4L2 MPG MPLKIP MPST MRGPRG MRI1 MROH6 MRPL11 MRPL12 MRPL17 MRPL18 MRPL23 MRPL32 MRPL43 MRPL44 MRPL50 MRPL58 MRPS15 MRPS16 MRPS2 MRPS25 MRPS26 MRPS7 MRPS9 MRRF MS4A10 MSH6 MSI1 MSRB2 MT-ATP8 MTAP MTCH1 MTDH MTHFD1 MTHFD2 MTIF3 MTMR10 MTO1 MTRFR MUC16 MYBBP1A MYBPC3 MYCL MYDGF MYH11 MYH15 MYLK MYO10 MYO15A MYO1C MYO1F MYO5B MYPN MZT2A MZT2B NAA60 NAAA NABP2 NACA2 NAGLU NARS2 NASP NAV1 NCAPH NCKAP1 NCKAP5 NCOA5 NCOA7 NCSTN NDEL1 NDRG1 NDRG2 NDUFA7 NDUFA8 NDUFAF2 NDUFAF3 NDUFS1 NDUFS4 NDUFV1 NDUFV2 NEB NEFL NEFM NEK10 NELFA NELFB NELFE NEMF NENF NEU1 NEURL4 NEXMIF NF1 NF2 NFRKB NFXL1 NFYA NHERF1 NHERF2 NHSL2 NHSL3 NIBAN3 NIT2 NKPD1 NKRF NKTR NKX2-2 NKX2-4 NKX2-5 NLRC5 NME2 NME4 NNT NOL10 NOL7 NOLC1 NOM1 NONO NOP16 NOP2 NOP53 NOPCHAP1 NOSIP NOVA2 NOX1 NPAT NPM1 NPM3 NPNT NPRL3 NR1H4 NSMCE3 NTAN1 NTM NTPCR NUCKS1 NUCLEOLIN NUDT19 NUDT9 NUMA1 NUMB NUP107 NUP153 NUP210L NUP35 NUP50 NUP58 NUP93 NUP98 OAS3 OBSCN OCIAD1 OGDH OLA1 OR56B4 OR6C2 ORC1 OSTM1 OVCA2 OXR1 P2RY13 PA2G4 PABIR1 PABPC1 PABPC3 PABPC4 PABPC4L PABPN1 PACS2 PADI2 PAFAH1B3 PAK2 PAK4 PALLD PALM PAPPA2 PARK7 PARP1 PATJ PAX2 PCBP1 PCBP2 PCBP3 PCCB PCDH17 PCDHA12 PCDHB13 PCDHGA7 PCK2 PCMT1 PCNA PCNP PCNT PCNX3 PCYOX1 PCYT2 PDAP1 PDCD11 PDCD6IP PDE12 PDE4D PDE4DIP PDHA1 PDHX PDIA3 PDIA4 PDIA5 PDIA6 PDLIM1 PDS5A PDXK PDZD8 PEBP1 PEG3 PELP1 PERCC1 PFDN2 PFDN5 PGAM1 PGGT1B PGK1 PGK2 PGM1 PGRMC1 PHB1 PHB2 PHC1 PHC2 PHGDH PICALM PIF1 PIK3CG PIK3R6 PIKFYVE PIN1 PIP4K2A PIP4K2B PIP4P1 PIR PITPNM3 PITX1 PKM PKN2 PKP1 PLBD2 PLCL1 PLD3 PLEC PLEKHG4B PLEKHH1 PLEKHH3 PLIN3 PLK1 PLPP6 PLRG1 PLS1 PLS3 PLVAP PM20D2 PMAIP1 PML PMS2 PNKP PNN PNPLA2 PNPT1 POF1B POGZ POLDIP3 POLGARF POLH POLR1G POLR3A POLR3D POLR3E POU2F1 PPA1 PPAT PPDPF PPFIA3 PPIA PPIB PPIF PPIL1 PPL PPM1D PPP1R10 PPP1R12C PPP1R14C PPP1R7 PPP1R8 PPP2R5A PPP4R3A PPP5C PPT1 PPT2 PQBP1 PRCC PRCP PRDM10 PRDM8 PRDX2 PRDX3 PRDX4 PRDX5 PRDX6 PRG4 PRKCQ PRKCSH PRKD2 PRKDC PRKG2 PRKRIP1 PRPF4 PRPF6 PRPSAP2 PRR12 PRR22 PRR23D1 PRR3 PRR36 PRRC2A PRRC2C PRRX1 PRSS1 PRSS3 PSAP PSAT1 PSKH1 PSMA1 PSMA5 PSMB5 PSMB7 PSMD10 PSMD14 PSMD2 PSMD8 PSMD9 PSME1 PSME2 PSME3 PSMF1 PSPC1 PTBP1 PTCHD1 PTPN11 PTPN23 PTPRS PUM1 PUS1 PWWP4 PYCR1 PYCR2 PYCR3 PYM1 QARS1 QKI QPRT QSER1 QTRT1 RAB11FIP1 RAB21 RAB32 RAB34 RAB3GAP2 RABEPK RABL3 RACGAP1 RACK1 RAD23B RAE1 RAET1L RAI1 RAN RANBP2 RANBP3 RANBP9 RAPH1 RARS1 RARS2 RASD1 RASSF7 RAVER1 RBFOX2 RBM10 RBM12 RBM14 RBM15 RBM26 RBM27 RBM3 RBM38 RBM4 RBM42 RBMX RBMXL1 RBPMS RC3H2 RCC1 RCC2 RDH14 RELA RELCH REPS1 REV1 REXO1 REXO4 RFC3 RFPL4B RFX5 RGPD3 RGS10 RHBDF2 RHOT1 RING1 RITA1 RMDN2 RMP24 RNASEH2C RNF166 RNF169 RNF17 RNF212 RNF214 RNF4 RNPEP ROBO3 RP2 RPAP1 RPE RPIA RPL10A RPL11 RPL12 RPL13 RPL13A RPL14 RPL15 RPL18A RPL19 RPL23A RPL29 RPL3 RPL35 RPL4 RPL6 RPL7 RPL7A RPL8 RPL9 RPP25 RPRD2 RPS10 RPS11 RPS13 RPS19 RPS2 RPS27A RPS3 RPS3A RPS4X RPS5 RPS6 RPS6KA3 RPS6KA6 RPS7 RPS8 RPS9 RRP12 RRP1B RRP36 RSF1 RSL1D1 RTCB RTKN RTL6 RTN1 RTRAF RUFY1 RUNDC1 RUVBL1 RUVBL2 S100A10 SACS SAE1 SALL2 SAMHD1 SAP18 SARNP SART1 SART3 SBSN SCAMP2 SCAND1 SCARA5 SCN5A SCPEP1 SCRIB SDE2 SDF2L1 SEC16A SEC24B SEC31A SEC31B SEMG1 SEPHS1 SEPHS2 SEPTIN11 SEPTIN12 SEPTIN9 SERBP1 SERPINA5 SERPINB12 SERPINB3 SERPINH1 SETBP1 SETD5 SETDB1 SF1 SF3A2 SF3B2 SFPQ SGPL1 SGSH SGTA SGTB SH3BP1 SH3GL1 SH3GL2 SH3GLB1 SHMT2 SHOC1 SHPRH SHROOM3 SIAH1 SIGLEC10 SIM1 SIN3B SIRAL1 SIRT5 SLAIN1 SLC12A2 SLC17A7 SLC25A11 SLC25A23 SLC25A5 SLC25A6 SLC29A1 SLC35F6 SLC3A2 SLC4A1AP SLC5A12 SLC5A2 SLFN12L SLFN5 SLIT2 SMARCA2 SMARCA4 SMARCA5 SMC1A SMCHD1 SMG6 SMNDC1 SMPDL3A SMYD4 SNRNP200 SNRNP27 SNRNP40 SNRPA SNRPA1 SNRPB SNRPB2 SNRPC SNTA1 SNTB1 SNW1 SNX12 SNX25 SNX7 SOD1 SORCS3 SOWAHD SOX11 SOX21 SP100 SP2 SP9 SPAG7 SPATA31D1 SPATA31H1 SPATA7 SPEM1 SPG11 SPINDOC SPPL2B SPTB SPTBN5 SQSTM1 SRA1 SRCAP SRGAP2 SRP54 SRPRA SRRD SRRT SRSF1 SS18L1 SSBP4 SSU72 ST13 STAU1 STIP1 STK24 STK26 STK32C STMN3 STOM STOML2 STRAP STUB1 SUCLG2 SUPT20HL1 SUPT5H SUPT6H SUZ12 SYMPK SYN1 SYNCRIP SYNE1 SYNJ1 SYNPO2 SYNRG SZRD1 TACC3 TADA1 TAF10 TAF15 TAF6 TAF9B TAGAP TAGLN2 TAL1 TALDO1 TAS2R42 TBC1D10B TBC1D22A TBCC TBL3 TBX3 TCEA1 TCEAL1 TCEAL4 TCERG1 TCF20 TCOF1 TDRD1 TDRD9 TEKT3 TENM2 TEP1 TEPSIN TERF2 TET3 TEX11 TEX13C TFAM TFG THOC3 THOC6 THRAP3 THUMPD1 THYN1 TIAL1 TIAM2 TIGAR TIMM44 TIMM8B TIMP2 TKT TLE1 TLK2 TLN1 TMCC2 TMEM11 TMEM147 TMEM151A TMEM94 TMF1 TMOD2 TMPO TMPRSS15 TMPRSS7 TMX1 TNFSF13B TNIK TOE1 TOLLIP TOM1L2 TOMM34 TOP2A TP53 TPD52 TPD52L2 TPI1 TPPP TPPP3 TPRN TPTE2 TREH TREML1 TRIB3 TRIM28 TRIM37 TRIM67 TRIP6 TRIR TRMT10C TRMT1L TRMU TRPM1 TRPT1 TRUB1 TSEN54 TSLIG2 TSPYL1 TSR3 TSSC4 TSSK2 TST TSTD1 TTC17 TTC7A TTC9 TTC9C TTK TTLL5 TTN TUBA1B TUBA3C TUBA4A TUBB2A TUBB3 TUBB4A TUBB8 TUBGCP2 TUFM TWNK TXLNA TXLNG TXNDC5 TXNL1 U2AF2 U2SURP UBA1 UBALD1 UBALD2 UBAP2 UBAP2L UBE2L3 UBE2M UBE2N UBE2Q1 UBE2S UBE2T UBL4A UBQLN2 UBQLN4 UBR5 UBTD2 UBXN1 UCHL1 UFD1 UGGT2 UPF1 UPF2 UQCRC2 URI1 UROC1 USF3 USP17L3 USP19 USP43 USP45 USP6NL USP9X UTP18 UTP3 VAC14 VAPB VAV2 VAX1 VBP1 VCL VCPIP1 VGF VGLL4 VHL VIM VPS35L VPS37B VPS45 VRTN VSIG10L2 VTA1 VWA3A VWF WAC WARS1 WASHC2A WASL WBP11 WBP4 WDHD1 WDR1 WDR11 WDR43 WDR46 WDR48 WDR49 WDR59 WDR77 WHRN WIPF3 WNK1 WWC2 WWP2 XIRP1 XIRP2 XKR7 XPC XRCC2 XRCC6 XRN1 YARS1 YBX2 YBX3 YJEFN3 YLPM1 YTHDC2 YWHAB YWHAG YWHAH ZBED4 ZBTB1 ZBTB10 ZBTB7A ZC3H12A ZC3H13 ZC3H18 ZC3H3 ZC3H4 ZC3HAV1L ZCCHC3 ZDHHC5 ZFAND5 ZFAND6 ZFHX4 ZFP91 ZFPM1 ZFR ZFTA ZFTRAF1 ZIC5 ZNF12 ZNF207 ZNF318 ZNF346 ZNF37A ZNF384 ZNF425 ZNF462 ZNF493 ZNF503 ZNF511 ZNF512 ZNF536 ZNF580 ZNF584 ZNF611 ZNF703 ZNF722 ZNF74 ZNF764 ZRANB2 ZSWIM3 ZYX
Column: 44330_2025_37_MOESM4_ESM.csv--Unnamed_3

Genes (15): AP1G1 ARHGEF9 ATF7IP2 DCAF8 DIPK1A FANCC GSTCD KIAA0586 LOC127933115 MARCHF5 MATR3 MFAP3 TBC1D5 ZNF274 ZNF43
Column: 44330_2025_37_MOESM9_ESM.csv--Unnamed_12

Genes (83): ACOXL ACTR6 ALG5 AP1G1 ARHGEF9 ASTN2 ATF7IP2 ATOSA BAG4 BBX BCAT2 BPGM C2CD3 CDK16 CDKL2 CHRM2 CSRNP3 DCAF8 DENND2B DIPK1A EIF5 ERCC8 ERICH2 FANCC GPR39 GSTCD GTF2H1 GUCY1A1 HACL2 IKZF5 ITPRIPL1 KIAA0586 KLHL2 KLHL34 LOC122513141 LOC127933115 LOC128031835 MARCHF5 MATR3 MFAP3 MMD NCAPD3 NEIL2 NEURL2 NFATC3 NSUN3 PCNX4 PDE4D PHTF1 PI4KB PIAS2 PKNOX1 POT1 RHNO1 SLC16A5 SLC33A2 SLC61A1 SMYD3 SNX13 SRGAP3 ST3GAL3 TBC1D5 TEN1 TMEM116 TMEM79 UBL7 USP36 VEPH1 ZBED11 ZBTB38 ZDHHC3 ZFHX3 ZFYVE9 ZNF274 ZNF300 ZNF329 ZNF37A ZNF43 ZNF496 ZNF565 ZNF621 ZNF841 ZNF860
Column: 44330_2025_37_MOESM11_ESM.csv--Unnamed_12

Paper: PMC12313729
